Paper: PMC9252431
Gene lists read by software from the paper's tables and supplementary files (Rummagene). Names were converted to human gene symbols, whatever the organism studied; row order is not kept.

Column: Table_4.XLSX-Sheet1-Unnamed_4
Caption: As shown in Supplementary Table 3, a total of 1**4**  Click here for additional data file
Genes (144): MGARP, SPDEF, TMSB15B, LIPA, TMEM123, SLBP, HOXB9, ZC3HAV1, PPARGC1A, NT5C3B, MBOAT1, KAT2A, TRAK2, LAMB3, SLC26A6, STING1, NIBAN2, SPATS2, KMT2E, SCPEP1, KCNE3, TMEM171, MACROD2, RSAD2, HNF4A, CARMIL1, IFIT5, CPO, UGCG, STAT1, NFYB, MOV10, PARP9, MX1, SNX10, MYD88, DHRS3, DTX3L, MITD1, EPSTI1, MINDY3, AMPD3, SLC25A48, GCG, ZNFX1, DNAJB9, FLVCR2, GSTT1, UBQLN4, NGEF, CCK, RAB27A, CDHR2, STK38L, RNF213, TMEM86A, MAN1A1, PKIG, STK10, RET, TOR4A, PNISR, AREG, NEDD9, FMR1, DZIP1, NECTIN3, FBXO22, PTH1R, KIAA1143, NFKBIZ, SLC6A19, SLC2A5, SERPINB2, LIPT2, FGG, CAPN8, GAB2, USP18, DHX58, TMA7, FBXO3, FAM234A, SLC68A1, DDX60, ATP2A3, FBXO32, ABCB11, ZNF502, RHOBTB1, P2RX1, CAMKK2, EIF2AK2, ZNF608, ZNRF2, SLC35B3, NFYC, GK, DUSP7, ABCC5, B4GALT6, PON2, LRCH2, CAPN9, SAMD9L, PRDX6, ETNPPL, PPP1R3E, SLC25A22, CLIC5, CRACD, CD74, KLHDC7A, RHOB, PIGR, TUFT1, NOCT, GALNT9, TMEM168, RASD1, PLB1, JUP, IFIH1, ANXA1, SLC23A2, TLR3, HELLS, PMP22, CHAF1B, MTCL1, FGFBP1, MLH1, DRAM1, EPHA4, RGS3, MLN, TRANK1, GBE1, CYP2C8, OASL, CMPK2, PLK3, RGCC, PARP12

Column: Table_2.XLSX-Sheet1-Unnamed_4
Caption: Based on the effects of LPC on chicken jejuna morphology (**Supplementary Table 2**)  Click here for additional data file
Genes (212): ENPEP, TGFBI, ASAH2, ABCD2, MYD88, SAMD9L, USP18, NET1, DAO, ASB5, PISD, PNISR, IGFBP7, GK, COMMD6, TMEM50B, IFIT5, TOR4A, DGAT2, STK38L, MOGAT2, AQP5, SOCS3, MX1, ZCCHC24, TLR3, CD151, CDHR2, LZTFL1, COL4A1, COL6A1, CA7, STAT1, EFEMP1, CHKA, STEAP1, COL6A3, CTNNA1, TM9SF3, EEF1AKMT1, MAOA, ADA, BLTP1, AADACL2, SLC47A1, RPN2, SPI1, SPARC, DCN, PLAU, TRAF3, TMTC2, KYNU, ZPLD1, CRACD, COL1A2, TBCK, CYP4V2, EXT1, UQCRC1, HSD3B7, FERMT2, DRAM1, SLC68A1, SERPINB6, SLC7A6, CDHR5, LIFR, SMIM14, FAXDC2, ABHD12, VPS4B, ANKRD9, TMEM229B, MTHFS, MINDY3, ENPP3, SPINT1, RMDN2, CDH17, CYP1A1, CHST15, LIPA, HTRA3, NID1, TMEM123, SLBP, CD36, IL20RA, SLC35F2, HACD2, PDGFD, ST3GAL5, MYH11, PRELID3B, LY86, CDH11, LPAR5, RGCC, EDNRB, ALCAM, EIF2B5, GDI2, DHFR, MAN1A1, ADGRG4, XPR1, TRIL, CMPK2, JUP, RAB27A, GGH, CHEK1, FAS, MMP2, BEND4, FGD3, NT5C3B, FN1, OASL, SLC25A22, SLC2A5, TFPI2, PPP6R3, CAT, SERPINB2, LCT, ABCC2, GAB2, CSRP2, COL3A1, SGK1, MCU, ZNFX1, PPIC, RBBP4, ACSL1, MTPN, SLC9A2, FHL5, KAT2A, SPTBN5, COL5A1, COL4A5, DTX3L, PSAP, FAM234A, NELL2, MAP2K1, ZNF711, MYL10, TOR1A, TMEM86A, CPT1A, MST1, MSRB3, LYZ, LPCAT3, RSAD2, CALD1, SERPINE2, KMT2E, PINLYP, ANGPT2, ANO9, ELOVL1, EXOC5, RASD1, DLD, HHIP, SELENOI, SLC37A4, SIPA1L2, EPSTI1, RTCB, COL12A1, NFKBIZ, KLF9, IFIH1, SNAI2, ZZEF1, CLIC5, SLC35B3, NUDT4, RAB43, CIAPIN1, RALGAPA2, LRCH2, SLC16A6, PRDX6, PTAFR, MIDEAS, KMT2C, FANCA, PDZK1, MGP, ALDH1A3, P4HB, AP2M1, C1QB, PLA2G12B, CRIM1, TMEM128, PM20D2, IPO5, REG4, ZC3HAV1, CPO, GNPDA1, TMEM184B, MYO10, DSEL

Column: Table_1.docx-3-Gene_symbol
Caption: for 4 weeks. Ingredients and nutrient levels of the basal diet were shown in **Supplementary Table 1**  Click here for additional data file
Genes (39): RAB27A, LRCH2, RSAD2, KAT2A, NT5C3B, CPO, MYD88, CDHR2, MX1, OASL, FAM234A, PNISR, RASD1, RGCC, KMT2E, CMPK2, IFIT5, STK38L, SLBP, SAMD9L, MAN1A1, CLIC5, SLC25A22, EPSTI1, ZC3HAV1, SERPINB2, ZNFX1, USP18, GAB2, DRAM1, IFIH1, STAT1, SLC2A5, TLR3, NFKBIZ, LIPA, TOR4A, TMEM123, TMEM86A

Column: Table_1.docx-4-Gene_symbol
Caption: for 4 weeks. Ingredients and nutrient levels of the basal diet were shown in **Supplementary Table 1**  Click here for additional data file
Genes (20): SLBP, DRAM1, PTH1R, SAMD9L, NT5C3B, TRANK1, RGCC, PON2, SERPINB2, RSAD2, MINDY3, KAT2A, IFIH1, AREG, OASL, SLC25A48, IFIT5, PLK3, GCG, TLR3

Column: Table_1.docx-5-Gene_symbol
Caption: for 4 weeks. Ingredients and nutrient levels of the basal diet were shown in **Supplementary Table 1**  Click here for additional data file
Genes (12): MLN, ABCB11, PNISR, MTCL1, CYP2C8, STK38L, FBXO22, FGG, KCNE3, TMSB15B, PIGR, RASD1

Column: Table_1.docx-6-Gene_symbol
Caption: for 4 weeks. Ingredients and nutrient levels of the basal diet were shown in **Supplementary Table 1**  Click here for additional data file
Genes (20): TGFBI, CD36, MYH11, ALDH1A3, CYP4V2, ASB5, COL3A1, RSAD2, HSD3B7, SERPINE2, CDH11, CYP1A1, CA7, ASAH2, SERPINB2, AQP5, LCT, RGCC, REG4, TFPI2

Column: Table_1.docx-7-Gene_symbol
Caption: for 4 weeks. Ingredients and nutrient levels of the basal diet were shown in **Supplementary Table 1**  Click here for additional data file
Genes (13): ZPLD1, GAB2, STEAP1, KMT2E, SIPA1L2, ZNF711, SOCS3, CPT1A, PNISR, SLC35B3, FAS, STK38L, CHKA

Column: Table_1.docx-8-Gene_symbol
Caption: for 4 weeks. Ingredients and nutrient levels of the basal diet were shown in **Supplementary Table 1**  Click here for additional data file
Genes (17): GIP, COL3A1, COL6A1, AQP5, DCN, SERPINE2, MYLK, MPZL2, CYP2C8, CA7, CYP1A1, IYD, IGFBP7, MGP, MYH11, MMP2, ALDH1A3

Column: Table_1.docx-9-Gene_symbol
Caption: for 4 weeks. Ingredients and nutrient levels of the basal diet were shown in **Supplementary Table 1**  Click here for additional data file
Genes (19): TC2N, FAM3D, SLC25A48, FOXD1, FABP6, SATB2, GCG, KCNJ15, WFDC2, FRMD3, UPP1, SUSD2, KCNJ16, PON2, PTH1R, SLC10A2, SEMA6D, TMEM252, MCOLN2

Column: Table_1.docx-10-Genes_symbol
Caption: for 4 weeks. Ingredients and nutrient levels of the basal diet were shown in **Supplementary Table 1**  Click here for additional data file
Genes (12): OASL, ZNFX1, CMPK2, IFIH1, STAT1, IFIT5, MX1, USP18, TLR3, EPSTI1, RSAD2, SAMD9L

Column: Table_3.xlsx-Sheet1-Unnamed_4
Caption: As shown in **Supplementary Table 3**  Click here for additional data file
Genes (204): EFEMP1, ABHD12, HACD2, ELOVL1, SLC68A1, LRCH2, COL6A3, CHEK1, PLA2G12B, TMEM128, LIPA, TRIL, PPP6R3, SLC9A2, HSD3B7, REG4, CYP4V2, EPSTI1, SPARC, STK38L, MX1, ST3GAL5, ABCC2, TBCK, KLF9, ENPEP, ABCD2, CHKA, CPO, ZNFX1, FAS, CDHR5, LIFR, CTNNA1, DGAT2, SERPINB6, NELL2, MYL10, EDNRB, HTRA3, LZTFL1, AP2M1, ADA, TMEM86A, CD151, SLC35B3, GAB2, DHFR, FAXDC2, LY86, COL5A1, MAOA, ZZEF1, SERPINB2, CA7, NUDT4, SLC2A5, PRELID3B, PM20D2, RPN2, ZNF711, GGH, ALCAM, PSAP, COL6A1, DLD, PPIC, BEND4, MYO10, LCT, ASAH2, COL4A1, DSEL, RMDN2, MTHFS, KAT2A, SLC25A22, KYNU, SLC35F2, USP18, LPAR5, RSAD2, ACSL1, LPCAT3, RGCC, SLBP, SPINT1, PDGFD, MYH11, ANO9, FERMT2, KMT2E, ZCCHC24, AADACL2, COL3A1, SERPINE2, TM9SF3, VPS4B, ANGPT2, MYD88, AQP5, CSRP2, SELENOI, DAO, DRAM1, ANKRD9, MMP2, MCU, SOCS3, FHL5, MTPN, PLAU, COMMD6, P4HB, PINLYP, FAM234A, MAP2K1, MSRB3, TMTC2, TGFBI, MST1, RAB43, ASB5, IGFBP7, IFIT5, STAT1, PNISR, SMIM14, FN1, SPTBN5, PDZK1, PRDX6, IFIH1, RTCB, TMEM123, ZPLD1, ALDH1A3, TMEM50B, PTAFR, CALD1, CRIM1, NET1, SNAI2, BLTP1, CD36, TOR4A, CDH11, TRAF3, EIF2B5, SIPA1L2, OASL, CDH17, XPR1, SAMD9L, GNPDA1, CLIC5, CPT1A, ADGRG4, EXT1, ENPP3, JUP, MIDEAS, UQCRC1, DCN, CMPK2, TOR1A, NID1, SPI1, MAN1A1, CYP1A1, SGK1, IPO5, CHST15, COL12A1, CRACD, SLC7A6, C1QB, CAT, ZC3HAV1, PISD, CDHR2, RAB27A, NFKBIZ, CIAPIN1, MOGAT2, COL1A2, NT5C3B, MINDY3, SLC47A1, EXOC5, GK, STEAP1, RBBP4, SLC16A6, SLC37A4, TFPI2, RASD1, LYZ, HHIP, MGP, TLR3, RALGAPA2, GDI2, FGD3

Column: Table_5.xlsx-Sheet1-Unnamed_4
Caption: three comparisons (LPC500 and LPC1000 vs. control and LPC1000 vs. LPC500) were revealed in **Supplementary Tables 5**  Click here for additional data file
Genes (129): DRAM1, STK38L, ABCC5, MITD1, NFYC, KIAA1143, LIPA, CDHR2, TLR3, TMEM168, DDX60, NFYB, ZNRF2, KCNE3, MX1, PLB1, DHRS3, GCG, CHAF1B, KAT2A, PPARGC1A, RASD1, NIBAN2, GAB2, IFIT5, SAMD9L, RAB27A, DUSP7, ETNPPL, TMA7, KLHDC7A, MAN1A1, NT5C3B, SPDEF, SLBP, ATP2A3, MINDY3, FGFBP1, SLC25A22, MLN, FBXO3, PIGR, RSAD2, PARP12, PKIG, DZIP1, MACROD2, HOXB9, UGCG, FBXO32, CARMIL1, PARP9, ZNF502, AREG, STK10, LIPT2, EIF2AK2, GSTT1, CPO, ZC3HAV1, DHX58, EPSTI1, B4GALT6, MTCL1, NFKBIZ, STAT1, STING1, SERPINB2, RNF213, PMP22, NECTIN3, UBQLN4, SLC6A19, PTH1R, ABCB11, TMEM171, OASL, SPATS2, TMEM86A, PON2, RGCC, SLC2A5, SLC26A6, CYP2C8, RET, SLC68A1, FBXO22, CAMKK2, FLVCR2, LRCH2, TRANK1, KMT2E, MBOAT1, MYD88, CLIC5, EPHA4, TRAK2, TOR4A, PPP1R3E, SLC25A48, PLK3, TMSB15B, TUFT1, USP18, CD74, FAM234A, LAMB3, ANXA1, TMEM123, CAPN9, CMPK2, RHOB, GBE1, RGS3, MOV10, SNX10, P2RX1, DNAJB9, PNISR, NGEF, SCPEP1, AMPD3, IFIH1, CAPN8, ZNFX1, HELLS, RHOBTB1, FGG, SLC23A2
